Paper: PMC5804519
Source: Rummagene, which extracts columns of genes from supplementary tables. Genes are given as human symbols even where the study used another organism, and not in the table's order.

Column: dvw005.nxml--Unnamed_3
Caption: associated with CIMT and one with systolic BP z-score at 11 years of age (**Table 5**)  Association between DNA methylation at birth and cardio-respiratory health outcomes in childhood*GeneUBE2SRBCK1TM9SF2ING1ZBTB9COLEC11EDN3ATRNL1PLLPPACSIN1AMZ1ZEB2RGS2GHSRGNSTMPO;LOC100128191TSC22D1FAM178BOSBPC12orf43SIRPANUP133UNC5DOVOL1TDRD6SNX21TSR1;SGSM2GNB4SEPHS2CLSTN1
Genes (28): ING1, TSC22D1, EDN3, UNC5D, GNB4, TDRD6, GHSR, UBE2S, TM9SF2, FAM178B, SNX21, RGS2, ATRNL1, C12orf43, SIRPA, ZBTB9, SEPHS2, OSBP, PLLP, NUP133, COLEC11, PACSIN1, OVOL1, CLSTN1, RBCK1, ZEB2, AMZ1, GNS
